Paper: PMC8853300
Source: Rummagene, which extracts columns of genes from supplementary tables. Genes are given as human symbols even where the study used another organism, and not in the table's order.

Column: 11_2022_Article_1543.nxml--Cytokine
Caption: patients and control subjects showed a significantly lower lymphocyte count (1.10 ± 0.55 vs 2.2**3**)  Cytokine concentrations in the supernatants of 48-h PHA-stimulated whole blood cells calculated per 1000 in vitro stimulated lymphocytesX ± SDIL-2IL-4IL-5IL-6IL-9IL-10IL-13IL-17AIL-17FIL-21IL-22TNF-αIFN-γ
Genes (10): IL17F, IL9, IL10, IL5, IL13, IL2, IL6, IL4, IL22, IL17A
